Gene lists read by software from the paper's tables and supplementary files (Rummagene). Names were converted to human gene symbols, whatever the organism studied; row order is not kept.

Genes (7): GAPDH GPR146 TIMP2 TIMP3 MMP2 MMP9 TIMP1
Column: DataSheet1.docx-0-Gene
Caption: Click here for additional data file

Paper: PMC8814361
